Paper: PMC11150407 (part 37 of 37)
Gene lists read by software from the paper's tables and supplementary files (Rummagene). Names were converted to human gene symbols, whatever the organism studied; row order is not kept.

Column: 41467_2024_48953_MOESM7_ESM.xlsx-Table_S4-4-Unnamed_24
Genes (134): ABCE1, ABCF1, ARHGDIB, CAPRIN1, CBX3, CENPV, DDX1, DDX21, DHX15, DKC1, DRG1, EIF2AK2, EIF2S2, EIF3A, EIF3B, ESYT2, FARSB, FAU, FBL, FKBP3, FXR1, G3BP1, G3BP2, H1-0, H1-10, H1-3, H1-4, H1-5, H2AC1, H3-7, H4C1, HDLBP, HMGB2, HP1BP3, IFI16, ISYNA1, LRRC47, LRRC59, MACROH2A1, MECOM, MTDH, NACA, NMT1, NOP56, NOP58, NPM1, NUCLEOLIN, PA2G4, PARP1, PCBP1, PDCD4, PSIP1, RACK1, RBM3, RCC2, RPL10, RPL10A, RPL11, RPL12, RPL13, RPL13A, RPL14, RPL15, RPL17, RPL18, RPL18A, RPL19, RPL21, RPL22, RPL23, RPL23A, RPL24, RPL27, RPL27A, RPL28, RPL29, RPL3, RPL30, RPL31, RPL32, RPL34, RPL35, RPL35A, RPL36, RPL38, RPL4, RPL5, RPL6, RPL7, RPL7A, RPL8, RPL9, RPN1, RPS10, RPS11, RPS13, RPS14, RPS15A, RPS16, RPS17, RPS18, RPS19, RPS2, RPS21, RPS23, RPS24, RPS27, RPS27L, RPS3, RPS3A, RPS4X, RPS5, RPS6, RPS7, RPS8, RPS9, RPSA, RSL1D1, RTCB, SERBP1, SND1, SNRPD1, SRP14, SRP68, SRSF3, TAGLN2, TKT, TOP1, TOP2B, TRIM28, USP10, XRCC5, XRCC6, YBX1

Column: 41467_2024_48953_MOESM7_ESM.xlsx-Table_S4-5-Unnamed_3
Genes (1236): AAAS, AACS, AADAT, AATF, ABCA1, ABCA9, ABCC3, ABLIM2, ACAP2, ACBD5, ACKR3, ACSL1, ACTG1, ACTN4, ACTRT2, ACTRT3, ACYP2, ADAM12, ADAMTS5, ADAMTS6, ADARB1, ADARB2, ADCY6, ADCY8, ADGRG1, ADGRL3, ADISSP, ADORA3, ADPRS, ADTRP, AFAP1, AFF3, AFF4, AGA, AGAP1, AGPAT5, AGRN, AGRP, AHI1, AHRR, AJAP1, AKAP1, AKAP13, AKNA, ALCAM, ALDH1A1, ALDH1L2, ALG10, ALG5, ALOXE3, AMHR2, AMIGO2, AMY1A, ANAPC16, ANGPTL2, ANK1, ANKRD10, ANKRD12, ANKRD50, ANKS1B, ANKZF1, ANO1, ANO6, ANTXR1, ANTXR2, ANXA11, ANXA2, AP3S1, AP4B1, API5, APP, APPBP2, AQP3, AQP9, ARAP2, ARF1, ARHGAP10, ARHGAP32, ARL2, ARL4C, ARL4D, ARL5B, ARL6IP6, ARRB1, ARSJ, ART1, ARVCF, ASB2, ASCC1, ASCL4, ASIC2, ASPH, ASPSCR1, ATF4, ATG101, ATG16L1, ATOSB, ATP11B, ATP2A3, ATP2B2, ATP6V0A1, ATP6V1A, ATP6V1H, ATP9B, AZIN1, B3GAT2, B4GALT1, BABAM1, BABAM2, BAD, BAGE3, BAIAP2, BARX2, BASP1, BAZ2B, BBOX1, BBS10, BCAT2, BCHE, BCL2, BCL2L1, BCL9L, BCLAF1, BDP1, BEST3, BHLHE41, BICD1, BIRC3, BMAL2, BNIP3L, BPI, BPIFB1, BPNT2, BRAP, BRD2, BRD3, BRK1, BSCL2, BSND, BTNL9, C1orf87, C1orf94, C5, C8orf48, CA7, CALM1, CAMK2D, CAMK2G, CAMK4, CAMTA1, CAPRIN2, CARD10, CAVIN1, CBLB, CBLN2, CCDC170, CCDC47, CCDC57, CCDC6, CCDC60, CCL16, CCL20, CCNB3, CCNE1, CCNT1, CCT8, CD109, CD164, CD180, CD276, CD300A, CD70, CDA, CDC25B, CDC40, CDC42EP3, CDC50A, CDH19, CDH2, CDH4, CDH7, CDH9, CDK12, CDKL2, CDY1, CDYL2, CELF2, CELF4, CELF5, CEMIP2, CENPE, CENPT, CEP164, CEP170, CEP57, CERK, CERS4, CETP, CFAP43, CFDP1, CGN, CHAF1B, CHD5, CHD9, CHEK1, CHMP1B, CHMP4B, CHRM3, CHST15, CIMAP1D, CIT, CITED2, CLASP1, CLCF1, CLIP1, CLK2, CLNK, CLP1, CLPTM1, CLPTM1L, CLTC, CNBD1, CNN3, CNOT1, CNOT12, CNTN3, CNTNAP5, COL23A1, COL25A1, COL5A1, COL6A2, COL6A3, COLGALT1, COMMD9, COPS2, COQ8B, CPE, CPNE7, CPNE8, CPXCR1, CPZ, CRHR2, CRIM1, CRISP1, CSF2RB, CSF3R, CSNK2A1, CSRP2, CST9, CTIF, CTNNA2, CTSB, CYB5B, CYLC2, DAAM1, DAPK3, DCAF4L2, DCC, DCLRE1C, DCT, DCTN2, DDAH1, DDB1, DDIT3, DDX17, DDX3X, DEDD, DEFB115, DEK, DGKH, DHRS2, DHX32, DHX40, DIAPH2, DIPK2B, DLG2, DLGAP1, DLGAP2, DLGAP4, DLL4, DLX1, DLX3, DMRTC2, DMXL1, DNAH2, DNAJB1, DNAJC19, DNAJC5B, DNER, DNM1L, DOCK7, DOK5, DOP1A, DPP10, DPYD, DPYS, DPYSL2, DRC11, DRC7, DSE, DSEL, DSG2, DTNB, DUSP22, DYRK1A, DZIP1, E2F2, EDC4, EDEM1, EDN1, EEA1, EEF1A2, EEF1G, EFHC1, EGR1, EGR3, EHMT1, EIF3I, ELF2, ELP3, EML4, ENTPD3, EPG5, EPHA2, EPHA5, EPHA7, ERBB2, ERC2, ERCC1, ERGIC2, ERICH6, ERN1, ERRFI1, ETF1, EXOC5, EXT1, EYA3, EZH1, F3, FAAP100, FAM120A, FAM135B, FAM161B, FAM219A, FAM222B, FAM24B, FAM50B, FANK1, FAR1, FAR2, FBLIM1, FBXO31, FBXO34, FBXO42, FBXO44, FGD2, FGF12, FGF3, FGF4, FHL5, FIBCD1, FIBP, FIGN, FKBP1A, FLOT1, FLT3LG, FOLR3, FOXK2, FOXL1, FOXO3, FOXP1, FOXQ1, FRG1, FRMD1, FRMD8, FRMPD2, FSCN2, FUT5, FUT9, FXYD7, FZD2, GADD45A, GALR1, GATA2, GATA3, GATA4, GBE1, GCFC2, GDAP1, GFI1B, GGPS1, GJB3, GLG1, GMDS, GNA13, GNA15, GNG12, GNG7, GNPDA2, GOLIM4, GOSR1, GPANK1, GPC5, GPC6, GPI, GPM6B, GPR176, GPRIN2, GPX5, GRAMD2B, GRB2, GRB7, GRIK3, GRM7, GRM8, GSDMA, GTF2E1, GTF2H1, GTF2H4, GTF2H5, GTSF1L, H2AC12, H2AC15, H2AC6, H2AX, H2BC17, H2BC5, H4C8, HACD1, HACD2, HCAR1, HCFC1R1, HCN1, HDAC11, HDGF, HDGFL1, HECTD4, HECW2, HELZ, HEXIM1, HHIPL2, HIVEP2, HKDC1, HLA-B, HM13, HMGN4, HNF4G, HNRNPR, HNRNPUL1, HOXB2, HOXB3, HOXB4, HOXB5, HOXB6, HOXB7, HPCAL1, HS3ST1, HSD11B1L, HSD17B1, HSD17B12, HSD17B14, HSPA1A, HSPA5, HSPA9, HTRA3, HYDIN, HYOU1, ID1, ID3, IFT81, IGFBP7, IKZF3, IL12RB1, IL15RA, IL23R, IL36R, IL4, INCENP, ING1, INO80C, INPP4B, INSIG2, INTS13, INTS5, INTS9, IPMK, IPO11, IPO8, IQSEC1, IRF2, IRF4, IRX1, ISCA1, ISL1, ITGA8, ITGAE, ITGAM, ITGB1, ITGB3, ITGB6, ITPRIP, ITSN2, JARID2, JMJD1C, JPT1, JPT2, JUND, KANK3, KANSL1, KANSL2, KCNH1, KCNH7, KCNN4, KCNT1, KCTD1, KCTD15, KIF13B, KIF1B, KIF3C, KIF5B, KLF10, KLF12, KLF4, KLF6, KLF7, KLF9, KLHL22, KLHL26, KMT2C, KNDC1, KPNA6, KRT7, KRTCAP2, KSR1, L3MBTL4, LASP1, LCLAT1, LDHA, LDLRAD3, LEF1, LGALS2, LHPP, LHX1, LHX2, LHX9, LIFR, LLGL2, LMAN2L, LMCD1, LONP1, LPIN1, LPP, LRATD2, LRIG2, LRP12, LRPAP1, LSM14A, LSP1, LTA4H, LTBP3, LZTS1, MAGEE1, MAGI1, MALT1, MAML2, MAN1A2, MANEA, MAP1B, MAP2K3, MAP3K12, MAP3K14, MAP3K6, MAPK8IP3, MAPKAPK3, MAPT, MARCHF10, MAS1L, MASP1, MASP2, MBNL1, MBP, MCHR2, MCM5, MCM8, MECOM, MED1, MED13, MED15, MED21, MED27, MEGF11, MEIS2, MELK, MEOX1, METTL25, MFF, MFGE8, MGAT1, MGAT5B, MIB1, MINDY2, MKKS, MLLT11, MLPH, MMP15, MMP7, MPC2, MPPED1, MRFAP1, MRFAP1L1, MRPL11, MRPL14, MRPL58, MRPS10, MRPS14, MRPS23, MRPS30, MRRF, MSC, MST1, MTCL1, MTHFD1L, MTX2, MUC13, MXI1, MYC, MYEOV, MYF6, MYNN, MYO9B, MYRFL, N4BP2, NACA2, NAP1L1, NAPB, NBR1, NCAN, NCEH1, NCKAP1, NCOA2, NCOA3, NCOR2, NDRG1, NDUFA11, NDUFAF4, NDUFC1, NDUFS1, NEB, NEDD4L, NET1, NETO2, NEU2, NEUROD2, NFATC2, NFKBIZ, NFU1, NFX1, NGEF, NGRN, NIBAN2, NIPAL3, NLGN1, NLRP9, NMT2, NMUR1, NOC4L, NOL4, NOTCH1, NOTCH4, NPAS4, NPLOC4, NPPB, NPTN, NPTX1, NQO2, NR1D1, NR6A1, NRDC, NRM, NRP1, NRXN1, NSDHL, NSG2, NSMCE1, NSRP1, NSUN4, NT5DC3, NTN4, NTNG1, NUFIP2, NUMB, NUP153, NUP35, NUP93, NUS1, NUTF2, NXF1, NXNL2, OARD1, OGFRL1, OLFM4, OPRL1, OPRM1, OR4A5, OR4D2, OR4N4, OR4X2, ORMDL3, OSBPL2, OSBPL5, OSBPL6, OSR1, OSR2, OSTF1, OTOS, PABPC1, PACS1, PACSIN1, PADI1, PADI2, PAG1, PANK2, PARD6B, PARP16, PARVA, PAWR, PAX5, PBX3, PCCA, PCDH10, PCDH18, PCDH7, PCED1B, PCMTD1, PCSK9, PDCD10, PDE4DIP, PDGFC, PDHA2, PDS5A, PDXK, PELO, PFKFB3, PFKP, PGAP3, PGRMC2, PHACTR1, PHACTR4, PHF20, PHF21A, PHF3, PHLDB1, PI4KB, PIEZO2, PIK3CB, PIP5K1A, PITPNB, PITPNC1, PITPNM3, PITX2, PKHD1L1, PKIA, PKP2, PLA2G6, PLAGL2, PLB1, PLCB1, PLCB4, PLD1, PLEC, PLEKHF1, PLLP, PLS1, PLS3, PLXDC1, PLXNB2, PMAIP1, PNKD, PNRC1, POLG, POLR3E, POLR3GL, POLRMT, POP1, POP4, POTEB, PPFIBP1, PPM1J, PPP1R14C, PPP1R15A, PPP1R18, PPP1R1B, PPP1R2C, PPP3CB, PPP3R1, PPP4R3B, PRAMEF2, PRDM16, PRKCE, PRKCH, PRKCZ, PRPF31, PRPF38B, PRR3, PRSS16, PRSS33, PRUNE2, PRXL2A, PSAT1, PSD3, PSEN1, PSKH1, PSMA5, PSMD13, PTCD2, PTGIS, PTGR2, PTHLH, PTK2, PTP4A2, PTPN1, PTPN11, PTPN2, PTPRG, PTPRM, PTPRN2, PTPRS, PTPRU, PTRH2, PXN, PXYLP1, QKI, RAB11FIP3, RAB17, RAB1B, RAB23, RAB2A, RAB2B, RAB33A, RAB3GAP1, RAD1, RAD54L, RAI14, RALB, RALY, RAMP2, RAP2A, RAPGEF4, RAPGEFL1, RAPSN, RASA3, RASL12, RASSF3, RB1CC1, RBM15, RBM24, RBMS1, RC3H2, RCC1, RCE1, RECK, REEP3, REM1, RESF1, RFC3, RFFL, RFX2, RGS12, RGS20, RGS3, RHOC, RHOF, RHOH, RHPN1, RIC8B, RING1, RMC1, RNF121, RNF139, RNF38, RNF8, RNFT2, ROR2, RP1, RPL6, RPL9, RPLP1, RPP38, RPS16, RPS24, RPTOR, RSPH3, RTBDN, RTEL1, RTN4R, RTTN, RUNDC1, RUNX1, RUSC2, RXRA, RYK, S100A10, S100A2, S100A7, SALL1, SAMD12, SAMD7, SAMSN1, SAR1B, SART3, SASH1, SBF2, SBNO2, SCAND3, SCARA5, SCCPDH, SCFD2, SCGN, SCHIP1, SCNN1B, SDC3, SEC14L1, SELENOI, SELENOW, SEMA5A, SEPHS1, SERBP1, SERINC2, SERINC3, SERPINB6, SERTAD2, SESN3, SETD7, SF1, SFMBT1, SFTPB, SGCA, SH2D4B, SH3BGRL2, SH3GL1, SH3PXD2A, SH3PXD2B, SHANK2, SINHCAF, SKAP1, SKIL, SLC10A2, SLC16A1, SLC17A6, SLC19A1, SLC20A2, SLC22A12, SLC22A16, SLC25A23, SLC26A11, SLC29A1, SLC2A1, SLC35A3, SLC35F1, SLC38A1, SLC38A6, SLC39A11, SLC3A2, SLC46A2, SLC4A1AP, SLC6A1, SLC6A3, SLC8B1, SLC9A2, SLC9A3, SLITRK1, SLITRK5, SLITRK6, SLTM, SLURP1, SMAD6, SMAP1, SMARCA5, SMOC2, SNAP25, SNAP29, SNCA, SNRNP35, SNRPN, SNTA1, SNTG1, SNX11, SNX16, SNX18, SOCS7, SORCS1, SORCS2, SORT1, SOX2, SOX30, SOX4, SOX5, SOX8, SOX9, SPAG1, SPAG6, SPAG9, SPATA2, SPATS2L, SPHK2, SPI1, SPINT2, SPMAP2, SPOP, SPP1, SPP2, SPRY2, SPSB1, SQSTM1, SRC, SRCIN1, SRGAP3, SRPX, SSH2, SSPN, ST3GAL3, ST7L, ST8SIA3, STAP2, STARD3, STAT3, STAT5A, STAT6, STC2, STIL, STK32B, STK32C, STK38, STK38L, STK40, STOX2, STX11, STX2, STX5, STX7, STXBP5, SUGP2, SUPT3H, SUPT4H1, SUPT6H, SVIL, SYNGAP1, SYNJ2, SYT1, SYT4, SYT7, SZRD1, TAB3, TACC1, TAF1, TANK, TATDN2, TAX1BP1, TBC1D14, TBC1D22A, TBCB, TBCC, TBCE, TBL1XR1, TCF3, TCN2, TEAD1, TFAP2C, THAP11, THBS2, TIAM2, TIMP2, TK2, TLE4, TLL1, TLR4, TM6SF2, TMBIM4, TMC7, TMCC1, TMEM106A, TMEM107, TMEM121, TMEM14B, TMEM184C, TMEM217, TMEM255B, TMEM259, TMEM45B, TMEM59, TMEM61, TMEM62, TMPRSS6, TMTC1, TMTC3, TNFRSF10B, TNFRSF11A, TNFRSF1A, TNPO1, TNS4, TOB1, TOMM70, TP53INP2, TP53TG3, TPCN2, TPD52, TPR, TRAPPC10, TRAPPC3, TRAPPC9, TRIB1, TRIM44, TRIM52, TRIM7, TRIP4, TRMT10C, TRPC6, TRPM4, TRPV4, TSC22D1, TSGA10, TSHZ2, TSHZ3, TSN, TSNARE1, TSPEAR, TTBK2, TTC17, TTL, TTPA, TUBGCP3, TULP4, TXNL1, UBAP1, UBAP2, UBC, UBE2D3, UBE2E3, UBE2J2, UBE2NL, UBE2R2, UBE4B, UBOX5, UBTF, UCHL5, UNC13B, UNC5A, UNC5D, UPF2, UQCC1, URI1, USP12, USP25, USP44, VAC14, VAV1, VAV2, VCAN, VCF1, VEZT, VIRMA, VMP1, VPS72, VRK3, WARS2, WASF1, WDR27, WDR45B, WDR74, WNT4, WNT7B, WWTR1, XAB2, XDH, XKR7, XKR9, XPA, XXYLT1, YARS2, YEATS4, YME1L1, YPEL2, YWHAZ, ZBTB2, ZBTB37, ZBTB41, ZBTB45, ZBTB5, ZC3H10, ZCCHC14, ZDHHC14, ZDHHC8, ZFP91, ZFPM1, ZFYVE1, ZFYVE21, ZHX3, ZIC1, ZIC3, ZKSCAN8, ZMYND8, ZNF180, ZNF184, ZNF213, ZNF254, ZNF302, ZNF33B, ZNF408, ZNF423, ZNF432, ZNF44, ZNF444, ZNF484, ZNF536, ZNF541, ZNF561, ZNF563, ZNF564, ZNF576, ZNF622, ZNF627, ZNF664, ZNF682, ZNF683, ZNF704, ZNF708, ZNF71, ZNF711, ZNF718, ZNRF4, ZPLD1, ZSCAN23, ZSCAN31, ZSWIM4, ZUP1, ZXDA

Column: 41467_2024_48953_MOESM7_ESM.xlsx-Table_S4-5-Unnamed_5
Genes (1227): AACS, AATF, ABCA9, ABCC3, ABHD17B, ABHD2, ABLIM2, ABT1, ACAD10, ACAP2, ACTG1, ACTL7B, ACTN4, ACTRT2, ACTRT3, ACYP2, ADAM12, ADAMTS16, ADARB1, ADCY6, ADGRG1, ADPRS, ADRA2C, ADRM1, ADTRP, AFAP1, AFF3, AFF4, AGAP1, AGPAT5, AGTR1, AHI1, AHRR, AIG1, AKAP12, AKAP13, AKNA, AKR1E2, AKT3, ALCAM, ALG5, ALPK2, AMHR2, AMOTL2, ANGPTL2, ANGPTL4, ANKRD10, ANKS1B, ANKZF1, ANO1, ANTXR1, ANTXR2, ANXA1, ANXA11, ANXA2, AP3S1, AP4B1, AP5S1, APP, APPBP2, ARAP2, ARF1, ARHGAP10, ARHGAP27, ARHGAP28, ARID2, ARL4C, ARL5A, ARPC2, ARSJ, ART1, ARVCF, ASB3, ASCC1, ASPSCR1, ATG16L1, ATG4C, ATOSB, ATP11B, ATP2A2, ATP5PD, ATP6V1A, ATP6V1C1, ATP6V1H, ATP8B3, ATP9A, ATP9B, ATRX, AZIN1, B4GALT5, BABAM1, BABAM2, BAD, BAGE3, BAIAP2, BAZ2B, BBS10, BCAS4, BCAT2, BCL2, BCL2L1, BCL3, BDP1, BEND7, BEST3, BICD1, BIRC2, BLCAP, BMAL1, BMP7, BMS1, BOD1, BORCS6, BPI, BRD2, BRIP1, BRK1, BSND, BTN3A2, C10orf88, C1QTNF8, C1orf159, C6orf118, C8orf33, C9orf50, CA13, CACNB1, CALM2, CAMTA1, CAPN15, CAPNS1, CAPRIN2, CARD10, CASP3, CAVIN1, CBLN4, CCDC197, CCDC34, CCDC54, CCDC57, CCDC6, CCDC60, CCDC85B, CCL14, CCL22, CCND1, CCNT1, CCT2, CCT8, CD276, CD300LB, CD70, CDA, CDC40, CDC42EP3, CDH12, CDH18, CDH19, CDH4, CDH6, CDK12, CDK19, CDK5RAP1, CDK5RAP2, CDYL2, CELF1, CELF2, CELF4, CELF5, CENPC, CENPE, CENPK, CENPT, CEP164, CEP57, CERS4, CFAP20, CGN, CHD5, CHD7, CHD9, CHEK1, CHMP1B, CHMP4B, CHRNA9, CIMAP1D, CISD1, CIT, CLASP1, CLDN14, CLIP1, CLK2, CLN8, CLNK, CLTC, CMPK1, CMTR1, CNBD1, CNN2, CNN3, CNNM4, CNOT1, CNOT12, CNOT3, CNRIP1, CNTNAP5, CNTRL, COASY, COL12A1, COL23A1, COL25A1, COL5A1, COL6A2, COL6A3, COMMD2, COPS8, COQ10A, COQ6, COQ8B, COX4I2, COX7A2L, CPNE7, CRB3, CREB1, CRHR1, CRHR2, CRIM1, CRKL, CROCC, CSNK2A1, CST3, CSTB, CTNNA3, CTSB, CXADR, DAAM1, DACT2, DAPK3, DAW1, DCAF6, DCC, DCLRE1C, DCTN2, DCUN1D4, DDAH1, DDIT3, DDIT4, DDX11, DDX17, DDX3X, DDX42, DDX6, DEFB110, DEFB115, DEFB118, DEK, DENND3, DENR, DGKH, DHRS2, DHX32, DHX40, DHX8, DHX9, DIO3, DISP2, DLG2, DLGAP1, DLGAP4, DLL4, DLX2, DMXL1, DNAJC3, DNER, DNM1L, DOCK7, DOHH, DOP1A, DPEP1, DPP10, DPYD, DPYS, DPYSL2, DRC11, DRC7, DRD5, DSC3, DSE, DSEL, DSG2, DTNB, DUSP19, DUSP22, DUSP4, E2F7, EBNA1BP2, EDC4, EEF1A2, EEF1G, EEIG1, EFHC1, EGFL7, EGR1, EHD2, EHMT1, EIF2AK4, ELF2, ELK3, ELOVL4, ELP3, EMB, EPAS1, EPC1, EPHA2, EPM2A, ERBB2, ERC2, ERCC4, ERGIC2, ERICH6, ESM1, ESR1, ESYT1, EXOC2, EXOC5, EXT1, EYA1, EYA4, EYS, EZH1, FAM120A, FAM135B, FAM167B, FAM171A1, FAM219A, FAM222B, FAM76B, FANK1, FAR2, FBXO31, FBXO34, FBXO42, FBXO44, FBXO8, FCHO2, FGD4, FGF12, FGF3, FHL5, FIGN, FILIP1, FIP1L1, FLOT1, FLT3LG, FMN2, FNDC3B, FOLH1, FOLR1, FOSB, FOSL2, FOXE1, FOXF2, FOXK2, FOXL2, FOXO3, FOXP1, FRG1, FSCN2, FUT9, FXYD7, G3BP2, GABRG1, GADD45A, GALK2, GALNT14, GALNT17, GALNT9, GATA4, GATA6, GBE1, GEMIN8, GFRA2, GGA1, GGPS1, GHITM, GJA4, GJB5, GLG1, GMDS, GNA15, GNG7, GNL1, GOSR1, GPANK1, GPC1, GPC5, GPC6, GPI, GPM6B, GRAMD2B, GRB14, GRB2, GREB1L, GRIK3, GRM7, GRM8, GSDMA, GSE1, GSTO1, GTF2E1, GTF2H4, H1-4, H2AC15, H2AX, H2BC11, H2BC13, H2BC5, HACD2, HCFC1R1, HCN1, HDAC2, HECW2, HELZ, HEXIM1, HHIPL2, HIF1A, HJV, HKDC1, HM13, HMBS, HNRNPA3, HNRNPCL1, HNRNPR, HNRNPUL1, HOXB1, HOXB2, HOXB3, HOXB4, HOXB5, HOXB6, HOXB7, HOXB8, HPCAL1, HRH1, HSD11B1L, HSD17B12, HSD17B14, HSP90AB1, HSPA1A, HSPA5, HSPA9, HTRA3, HYDIN, ICE2, ID1, ID2, ID3, IGDCC3, IGF2, IGLL1, IKZF3, IL12RB1, IL23R, IL2RA, IL36R, IL4, IL4R, IMP4, INCENP, ING1, INO80C, INPP4B, INSIG2, INSR, INTS13, INTU, IPCEF1, IPO5, IPO8, ITGA3, ITGA8, ITGAE, ITGAX, ITGB3, ITPRIP, JADE1, JAG1, JARID2, JMJD1C, JPT2, KANSL2, KAT6A, KCNJ6, KCNMB2, KCNT1, KCTD1, KDM4B, KHDRBS1, KIAA0753, KIAA2013, KIF13A, KIF13B, KIF1B, KIF21A, KITLG, KLF3, KLF6, KLF9, KLHL13, KLHL26, KMT2C, KNDC1, KPNA6, KRABD4, KRT7, KRTCAP2, KSR1, LAMC3, LANCL3, LASP1, LCN2, LDHA, LDLRAD3, LHFPL6, LHPP, LHX1, LIN28A, LIPC, LIX1L, LLGL2, LMAN2L, LMCD1, LONP1, LPIN1, LPIN3, LPP, LRATD2, LRIG2, LRP1, LRRC27, LRRC4C, LRRFIP1, LRRTM4, LSM14A, LSM4, LSP1, LTA4H, LYPD2, LYPD5, LYZL1, MADCAM1, MAFA, MAFF, MAGI1, MAK, MALT1, MAML2, MAMLD1, MAN1A2, MANEA, MAOA, MAP1B, MAP1LC3B, MAP1S, MAP3K12, MAP3K6, MAP7, MAP7D1, MAPK8, MAPK8IP3, MAPKAPK3, MAPT, MASP1, MASP2, MASTL, MATN1, MBNL1, MBP, MCM8, MDC1, MDGA1, MDH1, MECOM, MED1, MED13, MED15, MEGF11, MEIS2, MELK, MEMO1, METTL25, MEX3D, MFAP3L, MFF, MFNG, MGAT1, MGST2, MIEN1, MKKS, MLLT6, MMP16, MMP7, MMRN1, MN1, MRFAP1, MRFAP1L1, MRPL14, MRPL30, MRPS14, MRPS23, MRPS27, MRPS30, MRRF, MSI2, MSX2, MTNAP1, MUC13, MVB12B, MXI1, MYEOV, MYF6, MYNN, MYO9B, NAA15, NAALADL2, NAPB, NBEA, NBR1, NCAN, NCOA1, NCOA2, NCOA3, NCOA6, NCOR2, NDUFA10, NDUFA11, NDUFAF4, NDUFS1, NDUFV2, NEK6, NEK7, NET1, NETO1, NETO2, NEU2, NEUROD2, NFAT5, NFIA, NFIC, NFRKB, NFU1, NFX1, NGRN, NIBAN2, NIPAL2, NIPAL3, NKAIN3, NLRC5, NLRP11, NME1, NMT2, NOL4, NOL4L, NOL6, NOTCH4, NPAS4, NPHP4, NPLOC4, NPTN, NR1D1, NR6A1, NRDC, NRIP1, NRP1, NRSN1, NSFL1C, NSRP1, NSUN4, NT5DC3, NTN4, NTNG1, NTNG2, NTRK3, NUDT4, NUFIP1, NUFIP2, NUMB, NUP210, NUTF2, NXF1, OARD1, OAT, ODR4, OGFRL1, ONECUT2, OPRL1, OR1F1, OR2B6, OR2S2, OR4A5, OR4D2, OR4N4, OSBPL5, OSMR, OSTF1, PACS1, PACSIN1, PADI1, PAFAH1B2, PAG1, PANK2, PAPLN, PARP4, PAWR, PAX5, PCCA, PCDH10, PCDH18, PCDH9, PCED1B, PCMTD1, PCP2, PDCD10, PDE4DIP, PDGFC, PDGFD, PDP2, PDS5A, PDXK, PEBP4, PELI3, PELO, PER1, PFKP, PGAP3, PGGHG, PHACTR1, PHACTR4, PHF20, PHF21A, PI15, PI4KB, PIEZO2, PIK3R1, PIM1, PIP4K2A, PIP5K1A, PITPNC1, PKHD1L1, PKIA, PKP2, PLAC1, PLAGL2, PLB1, PLCB4, PLEC, PLEKHF1, PLS1, PLS3, PLXDC2, PMAIP1, PNKD, PNMA2, PNRC1, POF1B, POLR3E, POLRMT, POM121L2, POTEB, PPFIBP1, PPIL6, PPP1R12A, PPP1R14C, PPP1R15A, PPP1R18, PPP1R1B, PPP4R3B, PPP6R2, PRCC, PRDM16, PREX1, PRKCE, PRKCZ, PRKRA, PRL, PRMT6, PRPF38B, PRSS16, PRSS33, PRUNE2, PSAT1, PSEN1, PSKH1, PSMD14, PSTPIP2, PTAFR, PTCD2, PTHLH, PTPN1, PTPN11, PTPN9, PTPRG, PTPRM, PTPRN2, PUM1, PVR, PXDNL, PXN, RAB10, RAB17, RAB1B, RAB28, RAB33A, RAB35, RAB3GAP1, RAD1, RAD54L, RAD9A, RAG2, RAI14, RALB, RAN, RAP1A, RAP1GDS1, RAPGEF2, RAPGEF4, RAPGEFL1, RASA2, RASA3, RASD2, RASL12, RASSF3, RASSF8, RB1CC1, RBFOX1, RBM15, RBM24, RBM25, RBPJ, RCC1, RCE1, RCOR3, RDX, RECK, RERE, RESF1, RFFL, RFLNA, RFX2, RGS12, RGS20, RGS3, RGS9, RHOC, RHOF, RHOH, RIC8B, RIMS1, RIPK1, RIPK4, RIPOR1, RMC1, RNASE4, RNF111, RNF121, RNF139, RNF180, RNF213, RNF38, RNFT2, ROBO2, ROR2, RPL14, RPL21, RPL27, RPL34, RPL6, RPL9, RPP38, RPRM, RPS19, RPS19BP1, RPS3, RPTOR, RRAS2, RSPH3, RTBDN, RTEL1, RTN4R, RTTN, RUNX1, RUSC2, RYK, RYR3, S100A10, S100A16, S100A6, S1PR3, SALL3, SAMD12, SART3, SBF2, SBNO2, SCAND3, SCARA5, SCARB1, SCFD2, SCGN, SCHIP1, SCNN1B, SCYL1, SEC62, SEH1L, SELENOI, SELENOW, SEMA5A, SERINC3, SERPINB6, SF1, SFMBT1, SFSWAP, SFTPB, SGCA, SGCZ, SH2D4A, SH3GL1, SH3PXD2A, SHANK2, SHOC2, SIM1, SINHCAF, SIRT4, SKAP1, SKIL, SLC12A3, SLC15A4, SLC16A1, SLC17A6, SLC20A2, SLC22A12, SLC24A3, SLC35A3, SLC35E4, SLC35F1, SLC35H1, SLC38A1, SLC38A6, SLC39A11, SLC39A13, SLC3A2, SLC44A1, SLC44A3, SLC4A1, SLC4A1AP, SLC66A2, SLC6A11, SLC6A15, SLC6A3, SLC7A11, SLC8B1, SLC9A2, SLC9A3, SLITRK5, SLITRK6, SLTM, SMAD7, SMAP1, SMARCA5, SMC2, SNRNP35, SNTA1, SNX15, SNX9, SOCS7, SORCS2, SORT1, SOST, SOX2, SOX5, SP7, SPAG1, SPAG9, SPAST, SPATA2, SPATS2L, SPEF1, SPHK2, SPINK4, SPOCK1, SPOP, SPP1, SPP2, SPRY2, SPRY3, SPSB1, SQSTM1, SRGAP3, SRPX, SRSF3, SSH2, SSPN, ST3GAL1, ST3GAL3, ST7L, STAM, STAP2, STARD3, STARD4, STAT3, STAT5A, STK32B, STK38L, STK40, STOX2, STXBP1, STXBP5, SUGP2, SUMO2, SUPT3H, SUPT4H1, SUPT5H, SUPT6H, SYNGAP1, SYNJ2, SYPL2, SYT1, SYT10, SYT7, SZRD1, TAAR5, TAB3, TACC1, TAFA3, TAFA5, TAGAP, TANK, TAOK1, TATDN2, TAX1BP1, TBC1D14, TBC1D22A, TBCC, TBCE, TCOF1, TEAD1, TECR, TECRL, TEX2, TGDS, TGIF2LX, THBS2, THG1L, TIAM2, TIGD4, TIMP2, TINAGL1, TINCR, TK2, TKFC, TLE1, TLE3, TLL1, TM6SF2, TMBIM4, TMC7, TMCC1, TMEM17, TMEM184C, TMEM217, TMEM255B, TMEM45B, TMEM59, TMEM62, TMEM63B, TMEM88, TMPRSS6, TMTC1, TMX3, TNFRSF10B, TNFRSF1A, TNFSF9, TNKS, TNMD, TNNT3, TNPO1, TNRC6A, TNS4, TOMM70, TOX2, TOX4, TP53TG3, TPD52, TPTE, TRAPPC10, TRAPPC9, TRERF1, TRIM2, TRIM28, TRIM41, TRIM44, TRIM48, TRIM52, TRIM55, TRIM7, TRIP4, TRMT10C, TRPA1, TRPC6, TRPM4, TRPV4, TSGA10, TSHZ3, TSNARE1, TSPEAR, TTC17, TTC9C, TTL, TUBGCP3, TULP4, TUT7, TWSG1, TXNL1, UBD, UBE2D3, UBE2E3, UBE2J2, UBE2R2, UBE2V1, UBE4B, UBR1, UBTF, UCHL5, UFC1, UGT8, UNC13B, UNC5A, UPF2, UQCC1, UQCRFS1, URI1, USP25, USP9Y, UST, VAC14, VAV1, VAV2, VCAN, VEZT, VGLL4, VIRMA, VMP1, VPS13A, VPS13B, VPS25, VPS52, VRK3, WARS2, WASF1, WASHC4, WDR27, WDR45B, WDR5, WDR7, WDR74, WNT7A, WNT7B, WSB1, XKR4, XKR7, XPNPEP1, XXYLT1, YARS2, YTHDF3, YWHAZ, ZBTB2, ZBTB35, ZBTB37, ZBTB40, ZBTB41, ZBTB5, ZBTB6, ZC3H12A, ZCCHC14, ZCCHC2, ZCCHC7, ZDHHC5, ZEB1, ZFP37, ZFP42, ZFP91, ZFPM1, ZFPM2, ZFYVE21, ZIM2, ZKSCAN8, ZMIZ1, ZMYND8, ZNF160, ZNF181, ZNF185, ZNF408, ZNF410, ZNF423, ZNF44, ZNF444, ZNF484, ZNF490, ZNF532, ZNF536, ZNF563, ZNF576, ZNF622, ZNF627, ZNF682, ZNF703, ZNF704, ZNF706, ZNF708, ZNF718, ZNF804A, ZNRD2, ZNRF4, ZPLD1, ZSCAN23, ZSCAN31, ZUP1, ZZEF1

Column: 41467_2024_48953_MOESM7_ESM.xlsx-Table_S4-5-Unnamed_7
Genes (380): ABCC11, ABCC3, ABHD4, ACSM3, ACTBL2, ACYP2, ADAMTS3, ADAMTS9, AIMP1, AK9, AKR1C3, ALDH3A2, AMN1, AMPD2, ANKRD42, ANXA4, AP1S3, ARAP2, ARHGAP1, ARHGAP22, ARHGAP24, ARHGAP31, ARL14, ARL4A, ARL6IP6, ARRDC4, ATG4A, ATOSA, B4GALNT4, BEND7, BFSP1, BIRC3, BMF, BRMS1, BRWD3, BST2, BTBD10, C5, CADM1, CALB2, CAMK2D, CAP2, CAPG, CCDC169, CCDC28A, CCSER1, CD8A, CDC42SE1, CENPQ, CEP63, CEP97, CFLAR, CHN1, CHST2, CLDN16, CLIC1, COBLL1, COL8A1, COQ10A, CORO2A, CORO2B, COX6B2, COX7B2, CPA4, CPD, CREM, CRIP2, CRYAB, CWC25, CXCR4, CYB561, CYBA, DAAM1, DAZAP2, DBN1, DCTN4, DDX60L, DENND1C, DKK1, DNAAF11, DPH6, DPP9, DSCAML1, DUSP4, DUSP6, ECM1, EDEM3, EFCAB5, EGFR, EHBP1, EHF, EIF4E2, EMP1, ENC1, ENOX2, EPHB1, ERMAP, ESR1, ESR2, ETFB, EXOC2, EXPH5, F2RL2, F3, FABP3, FAF1, FAM111B, FAM162A, FANK1, FAT4, FBXO28, FGF2, FGF22, FGFRL1, FHAD1, FITM2, FKBP7, FLOT1, FLRT3, FNDC3A, FOXS1, FPGS, FTL, FURIN, FUZ, G0S2, GCNT1, GCNT2, GDF15, GJB4, GLIPR1, GLT8D2, GNE, GPC1, GPR108, GPRC5C, GPX8, GSTM4, GULP1, H2AC11, H2AC8, H2BC11, H2BC13, H2BC15, H3C1, H3C8, HBP1, HDAC8, HECA, HES1, HHIP, HIVEP2, HLA-DMA, HLA-DMB, HMGA2, HOMER3, HOXB8, HPSE, HRCT1, HSPA6, HYOU1, ID3, IFITM2, IFT46, IL20RB, INPP1, INTS5, ITGB3, ITPR3, JUN, KCNN4, KLF4, KLHL20, KMO, KRT19, LAMC2, LCN2, LETM2, LIMK2, LMO1, LONRF3, LOX, LRP10, LRRC58, LRRN4, LYPD1, MAGEF1, MAP1B, MBNL1, MCTP1, MDM4, MECOM, METTL18, MIB1, MIF4GD, MILR1, MLLT11, MRC2, MROH8, MT1X, MTHFR, MTMR11, MUC1, MVB12A, MXD1, MXRA5, MYL11, MYPN, NANS, NAPEPLD, NCALD, NCEH1, NCOA7, NDUFA1, NDUFC2-KCTD14, NEK7, NOP14, NREP, NRP2, NSUN3, NT5E, NTNG1, NUCB2, NUDT16, OGFRL1, OTULIN, P2RY6, PAWR, PCDH1, PCDH15, PCDHB11, PCDHB12, PCDHB2, PDK2, PELI1, PELO, PFKM, PGD, PGPEP1, PIK3R1, PITPNM1, PKP2, PLAUR, PLCD3, PLCXD2, PLEKHG4, PLK2, PLK3, PNPLA6, POLE3, POM121L2, PPARG, PPP1R11, PRRG4, PRSS3, PRUNE2, PSG9, PSMB5, PTPN12, PTPRJ, PTX3, PYGL, RABL3, RAET1L, RAP2C, RARG, RASAL2, RASGEF1B, RASSF6, RBBP8, RBM8A, RCAN2, RGL2, RGS5, RIPK2, RIPK4, ROPN1L, RPGRIP1L, RRAD, RRP1B, RSBN1, RUFY3, S100A3, SARNP, SCN2A, SEMA4B, SERPINA1, SERPINE2, SGK1, SGK2, SLC10A7, SLC16A7, SLC19A2, SLC20A1, SLC26A2, SLC35A5, SLC38A6, SLC47A2, SLC51B, SLFN5, SLPI, SMAGP, SMARCA2, SOX4, SP110, SP2, SPRY1, SPRY2, SPRY4, SPTY2D1, ST3GAL1, STAM2, STK32A, STON2, STX16, SYN1, SYNC, SYTL2, TACR1, TAF12, TAF4B, TDG, TDRD3, TEX19, TFPI, TGM2, TLR6, TM4SF4, TMCC2, TMEM120B, TMEM154, TMEM37, TMEM45A, TMEM68, TMT1B, TMTC1, TMTC2, TOP3A, TPCN1, TRAF3IP2, TRAF4, TRAPPC2, TRHDE, TRIM2, TRIM38, TRMT13, TRPC1, TRPM6, TRPS1, TSPAN1, TTC39C, TTLL1, TUBA4A, TUFT1, UACA, UCP2, UFSP2, ULBP1, USE1, USP2, VWDE, WARS1, XDH, ZCWPW2, ZEB1, ZHX1, ZNF165, ZNF432, ZNF44, ZNF442, ZNF474, ZNF487, ZNF563, ZNF681, ZNF799, ZNF845, ZNF91, ZSCAN12, ZSCAN23, ZSCAN31

Column: 41467_2024_48953_MOESM7_ESM.xlsx-Table_S4-6-Unnamed_0
Genes (13): CRHBP, DCN, ESR1, GATA2, IL11RA, KLF5, MAP3K14, PBX1, PTEN, SIRT1, SKIL, TNNT2, VPREB3
